Paper: PMC12523015
Gene lists read by software from the paper's tables and supplementary files (Rummagene). Names were converted to human gene symbols, whatever the organism studied; row order is not kept.

Column: 12885_2025_14980_MOESM2_ESM.docx-2-Nearest_Gene
Genes (71): ACTRT3, AKT1, AP3D1, ATM, C11orf65, CCND1, CDKAL1, CDKN1A, CDKN2C, CNEP1R1, COL25A1, DCAF12L1, DDIT4L, DLG4, DNAJC16, DPF3, EIF1B, EMID1, EPAS1, EXO1, FANCD2, FBXW12, GATA5, GCAT, GMDS, GRB10, INCENP, INSR, IRF5, ITPR2, KAT2B, KCNQ1, LCTL, LRP2, MLLT10, MTHFD1L, MYC, MYEOV, MYO7B, NCAPH2, NCEH1, NSUN3, NTN4, NUMB, PIGR, POT1, PPARGC1A, PROS1, PSEN1, RBPMS, REPS2, SCARB1, SLC6A13, SLC6A19, SSPN, STMN3, STN1, TERT, TFDP2, TIPIN, TLN2, TMEM163, TNFRSF10B, TP53, TTC28, VHL, ZBTB46, ZEB2, ZFP36L2, ZFYVE1, ZNF438

Column: 12885_2025_14980_MOESM2_ESM.docx-31-Protein
Genes (19): AKR7L, CD83, CXADR, CXCL13, FABP1, FSTL3, GDF15, HAVCR1, IL1RN, MTUS1, NOS1, NOS3, NPPC, OCLN, RBFOX3, SULT2A1, TNFRSF11A, TNFRSF6B, TREM2
